Gene lists read by software from the paper's tables and supplementary files (Rummagene). Names were converted to human gene symbols, whatever the organism studied; row order is not kept.

Genes (21): IDH2, PTPN11, PTEN, KRAS, ASXL1, RUNX1, TP53, CBL, CDKN2A, NPM1, IDH1, BRAF, EZH2, JAK2, SF3B1, NRAS, TET2, U2AF1, SRSF2, GNAS, ETV6
Column: v1.xml-TABLE_3-Gene

Paper: PMC12002404
